Gene lists read by software from the paper's tables and supplementary files (Rummagene). Names were converted to human gene symbols, whatever the organism studied; row order is not kept.

Genes (8): GHRL ESRRG GHRHR SSTR5 DRD2 NCAM1 NTRK1 CCND1
Column: v1.xml-Table_2-Gene

Paper: PMC13511511
